Paper: PMC7372698
Gene lists read by software from the paper's tables and supplementary files (Rummagene). Names were converted to human gene symbols, whatever the organism studied; row order is not kept.

Column: v1.xml-Table_1-Symbol
Genes (9): MME, NEFL, NEXMIF, PPP1R9A, NLGN4Y, L1CAM, NRXN1, TNR, GRIN2D
